Paper: PMC13772456 (part 3 of 12)
Gene lists read by software from the paper's tables and supplementary files (Rummagene). Names were converted to human gene symbols, whatever the organism studied; row order is not kept.

Column: 12957_2026_4546_MOESM3_ESM.csv--Unnamed_13
Genes (561): AARS2, ABCA2, ABCB9, ABCD3, ABCD4, ACLY, ACP1, ADAMTS12, ADAMTS2, ADRA2A, AHCYL1, AKT1S1, ALAD, ALDH1A3, ALG5, ALOX15B, ALOX5, AMOTL1, ANKMY2, AP1S3, AP5M1, APOL6, APOLD1, ARAP1, ARFIP1, ARHGEF18, ARL11, ARL5A, ARMC1, ARSG, ARV1, ATP5F1E, AVPR1A, B3GALNT1, BAALC, BBX, BCL7A, BCL7C, BEX3, BIN2, BORCS5, BRCC3, BRIP1, BRMS1L, BTAF1, BTBD2, C11orf58, C11orf68, C1GALT1C1, C3orf70, C3orf80, C6orf136, C8orf88, C9orf50, CABP4, CALCOCO1, CALU, CARS2, CASTOR1, CCDC186, CCDC192, CCDC71, CCDC74B, CCDC80, CCL8, CCM2, CCNL1, CCZ1B, CD300A, CD300LF, CD70, CD8A, CDHR2, CDIP1, CDK5, CDR2L, CECR2, CEMIP2, CEP104, CEP170B, CFAP96, CGGBP1, CHEK1, CHUK, CINP, CKS1B, CLTC, CNKSR2, CNKSR3, CNOT4, CNTNAP3, COG4, COX10, CREBL2, CRISPLD1, CRTC2, CRY1, CRYBG3, CSNK1G1, CST7, CTSH, CTU1, CUTC, CYB561D1, CYP26A1, DDX55, DDX60L, DERL1, DESI1, DFFA, DHDH, DHPS, DISC1, DOK1, DOK2, DOP1B, DPF1, DPP7, DRC9, DVL3, DYRK1B, E2F2, EAF1, EFR3B, EHD2, EID2B, EIF2B3, EIF3D, EIF3G, EIF4E, ELAPOR2, ELF2, ELK3, ELOF1, EMC2, EMP3, ERBB2, ETAA1, ETV2, ETV3, FAF1, FAM110A, FAM162A, FAM168A, FAM186B, FBXO3, FBXO48, FCER1A, FCRL3, FGD2, FGF7, FGFR1, FHOD1, FIBIN, FKBP15, FOXP4, FPR1, GAD1, GALNT2, GBA2, GCHFR, GCLC, GDPD3, GEMIN7, GGCX, GHITM, GIMAP4, GJB1, GJB3, GLI2, GLIS2, GNA14, GNE, GPR107, GPR34, GRAMD2A, GRB14, GRHL1, GSTO1, GSTP1, GTF3A, GTPBP1, GUCD1, GUCY1A1, H2AC12, H2BC4, HARBI1, HCLS1, HERC2, HFE, HLA-DQB2, HLA-F, HLX, HNRNPK, HOOK2, HOXA13, HOXC9, HPCA, HS3ST3B1, HSP90AB1, HSPA4, HUWE1, ICOS, IFIT1, IFITM1, IFITM10, IGDCC4, IGIP, IKZF1, IL15, INAFM2, INTS1, INTU, IRF4, ITGA11, ITGAL, ITPKB, JAML, JRKL, KANSL1, KAT14, KCNG1, KCNK6, KIF18A, KIN, KLF16, KLHDC2, KLHL18, KLHL28, KLHL5, KNL1, KRT10, LAMB3, LAX1, LCA5, LDHD, LIMCH1, LRMDA, LRRC58, LSM14A, LYPD1, M1AP, MACROD2, MAEA, MAGEC1, MAGOH, MAN1C1, MANEA, MAPK6, MARF1, MAT2A, MCM10, MCM6, MECOM, MED18, MED27, METAP1D, METTL16, METTL4, MICAL3, MKI67, MMD, MPDZ, MPHOSPH8, MRGBP, MRPL30, MRPL32, MRPL49, MRPL54, MRPL57, MRPS10, MRTO4, MSANTD2, MSANTD4, MT-ND4L, MT1M, MTA1, MTARC1, MTREX, MX1, MYCT1, NAA60, NACC1, NADK, NAE1, NAF1, NAGS, NAIF1, NAPB, NAXE, NBR1, NCAPG, NCDN, NDUFS6, NDUFV1, NECAP1, NEK7, NEURL4, NF1, NFIB, NFKBIB, NFYC, NGRN, NKIRAS2, NMT2, NNT, NOP56, NRDC, NSG1, NSL1, NTN4, NUBP2, NUDT17, NUP35, OAF, ORC6, OS9, OSTC, OTULIN, OTULINL, P2RX4, PAFAH1B2, PALLD, PAM, PAN3, PAPSS2, PAQR3, PARPBP, PAXBP1, PCDHB15, PCMTD1, PCYT1B, PDCL3, PDLIM7, PDS5B, PDXP, PECAM1, PEX13, PFKFB3, PGAP2, PGBD2, PGGT1B, PGM2, PHF10, PHF23, PHF8, PHKG2, PIK3CA, PIKFYVE, PLA2G2A, PLEC, PLEKHA5, PLPP7, PNKP, POC5, PPP1R26, PPP2CB, PPP2R1B, PPP4C, PRDM7, PRKRIP1, PRP4K, PRXL2C, PTN, PTPRM, PUF60, PUSL1, QDPR, RAB18, RAE1, RALGPS2, RASD1, RASL12, RB1, RBBP5, RBM12B, RFC2, RFK, RHBDD1, RHBDD2, RHBDD3, RIDA, RIOX1, RMI1, RMP64, RNF20, RPL13, RPL18, RPL18A, RPL26L1, RPL27, RPL38, RPL3L, RPRD1B, RPS27L, RRAGB, RRP8, RRP9, RSF1, RTCB, S100A2, S100A8, SACK1H, SAMTOR, SARAF, SAT2, SATB1, SBNO1, SCAMP3, SCAMP5, SCAPER, SCD, SCFD2, SCML4, SDHAF2, SELE, SEM1, SEMA4B, SENP3, SFRP1, SH3RF1, SIAH2, SIKE1, SIRT1, SIT1, SIX5, SLC12A9, SLC16A8, SLC1A5, SLC22A4, SLC2A4RG, SLC30A6, SLC33A2, SLC38A12, SLC38A2, SLC38A3, SLC39A11, SLC45A3, SLC60A2, SLC67A1, SLC8A2, SLIT2, SMG6, SMG9, SMPD1, SMU1, SNRNP200, SNRPA, SNRPA1, SNRPB, SNRPD2, SNX11, SOCS4, SOCS6, SPINDOC, SQLE, SS18L1, SSBP1, ST6GALNAC3, STXBP4, SUV39H1, SVEP1, TAB1, TACR2, TADA3, TAGAP, TBC1D10A, TBC1D15, TBC1D25, TBPL1, TBX6, TCTN1, TCTN3, TENT4B, TFDP1, THRAP3, TICAM1, TIMP1, TIPE3, TLE6, TMC4, TMCO6, TMED3, TMEM138, TMEM170A, TMEM245, TMEM8B, TMOD3, TMTC4, TNPO1, TOMM20, TOMM40L, TOP1MT, TPM3, TRAF7, TRIM25, TRMT112, TSC1, TSC2, TSLIG3A, TSPAN31, TSSC4, TTC13, TUB, TXNDC5, UBAP2L, UBE2D3, UBE2L3, UBXN8, UEVLD, UFL1, UIMC1, UPF1, UROS, USP33, USP49, UTP6, VAMP3, VCF2, VDAC1, VIRMA, VMA12, VPS13B, VPS13D, VPS54, VSIG4, VXN, WASHC4, WDR76, WNK1, WNT11, YDJC, ZDHHC16, ZDHHC20, ZEB2, ZER1, ZFY, ZMAT2, ZNF12, ZNF138, ZNF189, ZNF226, ZNF264, ZNF274, ZNF350, ZNF382, ZNF397, ZNF415, ZNF486, ZNF491, ZNF510, ZNF530, ZNF558, ZNF677, ZNF724, ZNF766, ZNF841, ZNF843, ZNF845, ZNF85, ZSCAN26

Column: 12957_2026_4546_MOESM3_ESM.csv--Unnamed_14
Genes (536): ABCC9, ABHD12, ACP1, ACSS2, ADAMTS4, ADGRA2, ADPRH, AGAP3, AGL, AGMO, AHSA1, AIFM2, AKR7L, ANKRA2, ANKS1A, AP2S1, AP3B1, AP3D1, AP5M1, APH1A, APMAP, ARF3, ARHGAP1, ARHGEF26, ARMC8, ARMCX2, ASAP2, ASCC3, ASIC3, ATAD3B, ATE1, ATIC, ATP1A1, ATP6V0E1, AURKA, B4GALT3, BAZ1A, BECN1, BEX4, BFSP1, BICC1, BIK, BNIP1, BOLA2-SMG1P6, BRCA1, BUD31, C1orf122, C1orf174, C20orf144, CA13, CAVIN2, CAVIN4, CCDC124, CCDC170, CCDC24, CCDC59, CCDC66, CCDC85B, CCL11, CCL28, CCNJ, CCNY, CCNYL1, CCP110, CCT2, CCT3, CD207, CD40LG, CD48, CD6, CDC42SE1, CDK2AP2, CDRT15, CEACAM19, CENPC, CENPL, CEP44, CEP78, CERK, CFAP53, CFAP69, CHAC2, CHEK1, CHID1, CHLSN, CHORDC1, CHRDL1, CHRNB2, CIC, CILK1, CLEC16A, CLECL1, COPS3, COX11, COX6C, CR1, CRADD, CREBBP, CRIP2, CRYBB1, CSPG4, CTC1, CTH, CYP4V2, CYTIP, DAGLB, DALRD3, DCP1B, DCTN3, DDAH2, DDI2, DEAF1, DEPTOR, DET1, DHRS13, DIP2B, DKK3, DMTF1, DNAJC25, DNAJC7, DOLPP1, DOT1L, DPH1, DRAM1, DRG2, DYNLT3, E2F2, EBAG9, EEF1B2, EEF2, EFR3A, EIF2B1, EIF3K, EIF3L, EMC1, ENAH, ENO2, ERGIC2, ESAM, ESPL1, EXOC3, EXOC3L1, F10, FADS3, FAM131B, FAM133B, FAM199X, FANCD2, FANCE, FBLIM1, FBLN2, FBXL20, FBXO11, FBXO3, FBXW9, FEM1A, FGD5, FILIP1, FLG, FLYWCH2, FNDC3A, FRMD4B, FRY, FSTL1, FUBP3, FZD1, G2E3, GALNT6, GAREM2, GASK1A, GCFC2, GGT7, GIMAP6, GIT1, GLIPR1L1, GMCL1, GOT1, GPATCH11, GPR85, GPT2, GRHL3, GTF2E2, GTPBP8, GVQW3, H1-2, H2AC20, H4C11, HASPIN, HEATR3, HERC1, HERC6, HEXIM1, HGS, HHAT, HLA-DPB1, HM13, HNRNPA3, HNRNPL, HNRNPUL2, HOXA7, HSD3B7, IFI6, IL4I1, INHA, INTS8, IPO7, IRF1, IRS2, IST1, ITSN1, IVD, JAML, JPH1, JTB, KARS1, KBTBD3, KDELR2, KIF15, KIR2DL4, KIRREL2, KLHL2, KLHL29, KMT2A, KNTC1, KRTCAP2, LEPROTL1, LIG1, LIG4, LIN54, LKAAEAR1, LMNB2, LOXL2, LRFN3, LRPAP1, LRRC25, LRRC58, LY6E, MAGEC2, MAK, MAN2B1, MAP6D1, MAPK1, MAPK14, MAPK3, MBOAT7, MEI1, METTL2B, MFAP3, MFAP5, MICOS13, MIMS1, MMP8, MRE11, MRPL14, MRPL23, MRPL34, MRPL9, MS4A7, MTCP1, MTHFS, MTMR12, MTMR6, MTREX, MVB12A, MYEF2, MYL9, NAALADL1, NAB1, NAP1L5, NARS2, NCOA5, NDUFA7, NDUFB2, NDUFS5, NEDD4L, NEGR1, NELFCD, NEMP2, NEU1, NF2, NFXL1, NHSL2, NIFK, NOP56, NR2C2, NRCAM, NRDE2, NSD2, NTNG1, NUCKS1, NUDT8, NUFIP1, NUP37, OAS3, ODR4, OGFRL1, OMG, ORC2, OSBP2, OST4, P2RX1, P2RY8, PABPN1, PACS2, PAFAH2, PAIP2B, PAK4, PCBD2, PCDHB11, PCDHB3, PDLIM1, PDZD11, PDZK1IP1, PELP1, PFDN6, PGS1, PHACTR4, PHAF1, PHLPP2, PI4K2A, PILRA, PINK1, PIP4K2C, PITPNA, PJA1, PKM, PLAGL1, PLBD1, PLCH2, PLEKHJ1, PLGRKT, PLOD3, PLPP4, PLS3, PLXNA3, PNISR, PNN, POGLUT2, POLD1, POLD3, POLDIP3, POLI, PON3, POT1, PPFIBP1, PPIL2, PPP1R1C, PRDM8, PRKRIP1, PRPF38B, PRPF4, PRRC2C, PSMA7, PSME2, PTBP3, PTGES2, PTMS, RAB1A, RAB3A, RAD51, RAP1A, RAPGEF4, RARG, RB1, RBM28, RBM39, RBM41, RCBTB1, REXO5, RFX5, RGL2, RHEBL1, RILPL1, RIPOR1, RMC1, RMND1, RNF169, RNF213, RPL10A, RPL18A, RPL8, RPS15, RPS18, RREB1, RRP7A, RSBN1L, SACK1H, SALL2, SASH1, SASH3, SBSN, SCAMP1, SCG2, SCUBE2, SEC24A, SENP6, SFRP2, SHC3, SIGLEC9, SIRT1, SIRT3, SIRT5, SIX1, SLA2, SLC14A1, SLC1A4, SLC25A51, SLC30A1, SLC31A1, SLC44A4, SLC5A6, SLIT3, SMC3, SMIM10L1, SNAP47, SNAPIN, SNCA, SNX29, SOBP, SP110, SP2, SPIRE1, SPMIP4, SPRY4, SRP14, SRPX, SRRM5, SRSF9, SSX2IP, ST14, ST8SIA6, STOML1, STRN3, SUMO2, SUN2, SYN3, SYNM, SZT2, TAOK3, TATDN1, TBC1D22A, TBC1D9B, TBX1, TBX3, TDRD7, TEX264, TEX30, TFAP4, TFE3, TGFBRAP1, TIGAR, TKFC, TLCD4, TMCO1, TMEM100, TMEM120A, TMEM123, TMEM129, TMEM143, TMEM158, TMEM163, TMEM164, TMEM167B, TMEM176A, TMEM71, TNFSF14, TNFSF4, TNPO2, TP53BP1, TPP1, TRAF6, TRAM1, TRAPPC4, TRIM13, TRIM35, TRIP4, TRMT61A, TSPAN10, TSPO, TSR3, TUBGCP2, TVP23B, TXLNA, UBA2, UBD, UBE3A, UBE4A, UBR1, UFD1, UFL1, UGCG, UNC5C, USP49, UTP18, UTP25, UTRN, VIRMA, VWA1, WAC, WARS2, WASHC5, WDR18, WDR35, WHR1, WIPI1, YAE1, YME1L1, ZC3H14, ZFP82, ZMYND15, ZNF19, ZNF235, ZNF25, ZNF316, ZNF329, ZNF418, ZNF548, ZNF580, ZNF594, ZNF614, ZNF624, ZNF644, ZNF680, ZNF682, ZNF706, ZNF707, ZNF740, ZNF764, ZNF772, ZNF775, ZNF8, ZNF813, ZNF835, ZNG1A, ZSCAN5A, ZSWIM8

Column: 12957_2026_4546_MOESM3_ESM.csv--Unnamed_15
Genes (515): AADAT, ABCA9, ABHD15, ABHD17B, ACKR1, ACLY, ACOT1, ACOT4, ACTL10, ACTMAP, ACVRL1, ADAMTS2, ADGRF5, ADRM1, ADSL, AK6, ANAPC13, ANKRD36, ANKRD46, ANKRD50, ANO8, ANTKMT, AP1AR, AP1G2, AP2B1, APAF1, ARHGAP30, ARHGAP42, ARHGAP5, ARHGEF17, ARL1, ARLN, ARMC8, ASCC3, ASCL2, ASRGL1, ATAT1, ATP13A1, ATP1B1, ATP2B1, ATRNL1, B3GALT1, BAALC, BAK1, BANF1, BAX, BAZ1A, BCAT1, BEND6, BIN2, BNIP3L, BORCS5, BPNT2, BRMS1L, BROX, BTN3A2, C11orf24, C11orf71, C1GALT1, C1S, C1orf198, C1orf56, C2CD3, C6orf47, CARHSP1, CASP7, CAV1, CAVIN1, CCDC15, CCDC181, CCDC74A, CCNG1, CCRL2, CD151, CD180, CD274, CD3G, CD48, CD69, CD81, CDCA2, CDK11A, CDK18, CELSR1, CEP126, CEP290, CFL2, CHDH, CHIC2, CHPF2, CHTF8, CIAO2A, CITED4, CKAP2L, CLCN6, CLDN12, CLPB, CLPP, CNPY3, CNTNAP3, COG1, COL10A1, COL15A1, COL24A1, COPS5, COPS8, COX15, CRY1, CSAD, CSF1R, CSNK1G3, CSNK2A2, CTU2, CUEDC2, CXCL16, CYP27C1, CYS1, CYSTM1, DCAF6, DCAF8, DCK, DCUN1D3, DDR1, DDRGK1, DDT, DDX20, DDX3X, DDX50, DGKH, DHX40, DHX8, DLX3, DNAJC24, DNAJC3, DNASE1L1, DOCK2, DOCK6, DPH5, DPH7, DPP9, DSC2, DTL, DTNBP1, DUSP11, DXO, EEF1G, EFCC1, EGFLAM, EHBP1, EIF2B3, EIF2D, EIF4EBP3, ELOVL5, ENDOG, ENDOU, ENOX1, EPHB6, EPN2, ERAP1, ERBIN, EXOSC10, EXOSC7, F13A1, FABP3, FAF2, FAM120B, FAM161A, FAM184A, FAM234B, FAT4, FIS1, FLOT1, FNDC3A, GABARAP, GATAD1, GATC, GBP3, GGA1, GHITM, GID4, GINS1, GLE1, GLOD4, GMNN, GNGT2, GPR180, GREM1, GRPR, GSK3A, GSTO2, H2AC25, H2BC15, H3-3A, HABP4, HAUS3, HILPDA, HLF, HMGA2, HNRNPC, HNRNPU, HOGA1, HOXA5, HPS4, HRH2, HS3ST1, IBSP, IFI27, IFT25, IGFBP6, IGLON5, IKZF2, IL15, IMMT, INIP, IPO4, IPO7, IPPK, ISG15, ISYNA1, ITGA10, ITPKA, JOSD1, JPT2, JRKL, KCNN4, KCTD11, KDM6B, KIF18A, KIF20A, KLHL8, KLK1, KRTAP19-1, LAMA5, LAMB1, LARS2, LAS1L, LGALS8, LGR4, LMAN1, LRRC14, LRRC23, LRWD1, LSP1, LTV1, LUC7L3, MAML2, MAN1A1, MAP1LC3C, MAP2K2, MAPK7, MAPK8IP1, MAPK8IP3, MATN2, MBD6, MBLAC1, MBNL1, MCM6, MCMBP, MEFV, MESP1, METTL16, MGAT1, MGME1, MIDN, MIGA1, MMP19, MMUT, MOB4, MOXD1, MRPS21, MYLIP, N4BP2L2, NAPA, NASP, NCR3LG1, NDUFB11, NDUFB2, NDUFB7, NECTIN4, NEIL2, NEMF, NENF, NFRKB, NHSL1, NMNAT2, NOL9, NOM1, NOX1, NPC1, NUDCD2, ODC1, OPLAH, ORC1, OSBPL11, OSER1, P2RY13, PACS1, PAF1, PAG1, PAQR4, PARM1, PCDHB9, PCNT, PDAP1, PDCD1LG2, PDLIM1, PER3, PHLDA2, PHLDB2, PHYHIPL, PHYKPL, PIGQ, PISD, PKIG, PLAA, PLAC8, PLAC9, PLEKHG3, PLEKHH3, PLXDC1, PMS1, PNCK, PNKD, PODNL1, POLA1, PPM1H, PPP1R12A, PPP1R15B, PRDM11, PRDM7, PRDX1, PRKAA1, PSMB9, PTCRA, PTPN6, PTPRA, PTPRM, PTRHD1, PUS3, PWWP2B, PYCR3, PYGO2, QKI, QRFP, RAB11B, RAB35, RAB5IF, RABEP2, RAMP3, RANGAP1, RBM8A, RDH14, RDM1, REV1, RFWD3, RGP1, RGPD8, RICTOR, RMP64, RNPEPL1, ROPN1B, RPL10A, RPL18A, RPL35A, RPL7A, RPRD1A, RPS23, RPS26, RRAGB, RRM2B, RTEL1, S100A7, SARAF, SBK1, SCARB1, SCOC, SDAD1, SEC14L2, SECISBP2L, SEMA3E, SEPHS2, SEPTIN3, SETDB1, SFXN3, SGCA, SIRPB1, SKI, SLC1A1, SLC25A22, SLC25A29, SLC25A37, SLC2A10, SLC71A1, SLC7A11, SMC3, SNAPC2, SNAPC5, SND1, SNUPN, SORCS1, SP100, SP5, SPACA9, SPART, SPATA33, SPHK2, SPOCD1, SPPL2A, SPRY1, SREBF2, SRPX2, STARD4, STRA6, SUMO1, SUPT4H1, SUV39H2, TAB2, TADA2A, TARDBP, TARS3, TCAF1, TCEAL9, TCEANC2, TEDC1, TEX10, TEX261, TEX29, THAP6, THOC1, THOP1, TICRR, TIGD5, TMEM115, TMEM135, TMEM185A, TMEM185B, TMEM186, TMEM200A, TMEM222, TMEM223, TMSB10, TP53I13, TPGS1, TRAPPC3, TRAPPC9, TRDMT1, TRIB3, TRIM3, TRIP10, TRIR, TTBK2, TTC24, TTF1, TTF2, TTYH3, TUT7, TWF1, TXNRD2, TYW1, UBA3, UBE2E3, UBE2S, UBE3B, UBL4A, USP21, USP27X, USP28, USP6NL, VASH1, VLDLR, VPS4A, VPS54, VSIG2, WDR4, WDR47, WIPI2, WWP1, XRCC3, XRN2, XTBD1, YWHAH, ZBTB25, ZC3H15, ZC3HAV1, ZFHX3, ZMYND12, ZNF154, ZNF155, ZNF22, ZNF232, ZNF273, ZNF283, ZNF397, ZNF419, ZNF43, ZNF519, ZNF529, ZNF554, ZNF587B, ZNF600, ZNF641, ZNF66, ZNF660, ZNF664, ZNF665, ZNF668, ZNF710, ZNF747, ZNF774, ZNF780B, ZNF799, ZNF804A, ZNF883, ZNRD2, ZSCAN29

Column: 12957_2026_4546_MOESM3_ESM.csv--Unnamed_16
Genes (485): AAK1, ABCB7, ABCD3, ABHD14B, ABHD18, ABITRAM, ACOT2, ADAMTS5, ADAMTS6, ADAT1, ADCY2, ADI1, AFTPH, AGFG2, ALOX15B, AMBRA1, AMOTL1, ANKRD52, ANO1, AOC3, AP1S1, AP4S1, APBB1IP, APMAP, ARFGAP1, ARG2, ARHGAP25, ARHGEF10, ARMC9, ARMCX6, ASB9, ASNSD1, ASS1, ATG16L1, ATG9A, ATP11B, ATP5MC2, ATP6V0A1, ATP6V0A2, ATPAF1, BCKDHA, BCL2L2-PABPN1, BCL7C, BMI1, BMP1, BRAP, BRMS1L, BRWD1, BTAF1, BTN3A3, C14orf93, C1QC, C1RL, C5orf58, C8orf82, C9orf85, CALU, CAMK1G, CAPN1, CARD19, CBL, CBX4, CCAR1, CCDC69, CCL26, CCL28, CCR4, CD164, CD248, CD36, CD52, CD86, CDK6, CDK7, CDKAL1, CFAP20DC, CFAP418, CHRDL2, CHST10, CIMAP1C, CISD2, CLCC1, CLDN3, CLDND1, CLN3, CLYBL, COG7, COL8A2, COL9A1, COMMD8, COMTD1, COP1, COPRS, COX4I2, CSF2, CSK, CTDNEP1, CTTN, CXCL14, CXXC5, CYP1B1, CYTH2, DACT3, DDR2, DDX50, DENND2A, DGCR2, DNAH1, DNAJC24, DNER, DNMT1, DOP1B, DTWD1, EDF1, EEIG1, EFCAB5, EIF4G3, ENO1, ERFL, ERO1B, EZH1, FABP5, FAM174C, FAM222B, FANCC, FBP1, FBXO9, FBXW7, FDX1, FGR, FHL2, FKBP14, FKBP8, FKTN, FLOT2, FN1, FOXO3, FPR2, FRA10AC1, FREM2, FXN, FXYD7, FYTTD1, GALNT3, GBP4, GCFC2, GEMIN7, GINS3, GJB2, GLCE, GORASP1, GPATCH2, GPHRB, GPR137, GPR157, GPR18, GPX4, GTF2A1, GXYLT2, H2BC26, H3C4, HDGF, HECW2, HERC4, HEY2, HIPK3, HJURP, HMGN2, HMMR, HPS6, IFI35, IFITM1, IFT52, IL27, IL2RG, IMPA1, INTS7, INTS8, IQCE, ITPRIPL1, JMJD7-PLA2G4B, KANSL1, KATNAL2, KCNJ11, KCTD5, KIAA0319L, KIAA1143, KIF14, KIF15, KLHL28, KLHL4, KLHL9, KLK13, KLRC4, KMT2A, KPNA2, KPNA3, LACC1, LETM2, LGMN, LILRB1, LIPM, LIX1L, LMNB2, LMO7, LRRN2, LSM3, LTB4R2, LTK, LY6E, MAST2, MBP, MCAT, MCM2, MCM5, MDH1, MEA1, MECOM, MED26, MED31, MEIS2, MFSD8, MGP, MICAL2, MPHOSPH6, MRM2, MRPL43, MRTFB, MSTO1, MTF1, MTIF3, MYLIP, MYO9B, NACC1, NAT10, NBN, NBPF11, NDEL1, NDFIP1, NDOR1, NDST1, NEK1, NEU3, NFIB, NIP7, NIPSNAP3A, NKX3-2, NOM1, NOMO3, NPHP4, NPTX1, NR1D2, NR2F2, NRTN, NSD1, NTSR1, OCRL, OSBPL11, OSGIN2, P2RY13, PAEP, PANK2, PANK4, PAX8, PBK, PCDH18, PCDHB5, PCDHB7, PCED1B, PCSK9, PDAP1, PDCD2L, PDGFRA, PDS5A, PEG3, PEX19, PEX3, PFKL, PGBD1, PGLS, PHACTR4, PHAX, PHB2, PHETA2, PHF11, PHF23, PHTF2, PIGBOS1, PKN1, PLA2G6, PLEK2, PLEKHB1, PLN, PLS3, PM20D2, PNISR, PNKP, PNPT1, POLI, POP5, PPP1CB, PPP1R35, PPP1R3C, PRCP, PRMT6, PTDSS2, PTMS, PYURF, QSOX2, RAB24, RABGAP1, RABGEF1, RAPH1, RASGRF2, RASL11B, RBBP5, RBM18, RBM22, RBM43, RCOR1, RDX, REPS1, RHOA, RHOJ, RHOU, RIGI, RIPK4, RLIM, RMDN3, RNASEH1, RNF157, RNF169, RNF182, RNF220, RNPEP, RPL10A, RPL15, RPL29, RPL36AL, RPL39, RPL41, RPL9, RPS4X, RPS6KA3, RPS6KA4, RSAD1, RTL10, RTL5, RUMY2, SAMD11, SAMD15, SAMD4B, SCAMP1, SCAP, SDC3, SEC61A2, SELENOP, SFRP2, SFXN5, SH3BP5, SH3PXD2B, SHPRH, SIN3B, SIRPG, SIT1, SLC12A4, SLC16A11, SLC22A31, SLC23A3, SLC27A1, SLC30A7, SLC35C1, SLC35D2, SLC35E1, SLC35H1, SLC67A1, SMDT1, SMYD5, SNRPG, SNX7, SP3, SP4, SPAG9, SPART, SPATA12, SPG11, SRRD, SSBP1, SSH3, STARD10, STK32C, STK40, STRN3, STX16, STX1B, SUGT1, SYP, TAB2, TADA2B, TAF3, TATDN1, TBL2, TCFL5, TELO2, TERF2, TESK1, TESK2, TFB2M, TGIF2, THAP5, THG1L, THOC5, TICAM1, TMBIM6, TMEM14C, TMEM253, TMEM259, TMEM267, TMEM87A, TMUB2, TMX3, TNPO1, TPPP, TRA2B, TRAF3, TRAPPC2L, TRIM13, TRIM46, TRMT13, TSFM, TTPA, TUBA4A, TVP23B, TXN2, TYSND1, TYW5, UBA52, UBA7, UBE2N, UBQLN4, UBR4, UBXN4, ULK1, USP3, USPL1, UTP14C, VARS2, VIT, VPS13B, VPS37A, WBP11, WDR45, WDR74, WIZ, XPOT, XRCC2, YARS1, YARS2, YKT6, ZBED8L, ZBTB35, ZBTB42, ZBTB45, ZDHHC2, ZDHHC20, ZFAND3, ZFAND6, ZFHX4, ZMIZ2, ZNF112, ZNF180, ZNF334, ZNF384, ZNF417, ZNF468, ZNF48, ZNF500, ZNF502, ZNF514, ZNF57, ZNF681, ZNF777, ZNF823, ZNF829, ZNF841

Column: 12957_2026_4546_MOESM3_ESM.csv--Unnamed_17
Genes (455): ABCB5, ABCC9, ABHD5, ACAP3, ACOT7, ADAMTS14, ADCY9, AKTIP, ALKBH7, ANGPTL2, ANKFY1, ANKRD36, ANKRD40, ANKRD46, ANKS6, ANO4, AP1S1, AP2A2, AP2B1, AP2S1, AP4S1, AP5M1, APOBEC3H, AQR, ARHGAP25, ARHGAP5, ARID3A, ATP8B1, ATXN7, B4GALT6, BAZ1B, BCAT2, BLMH, BMERB1, BPHL, C11orf65, C1orf162, C1orf21, C2CD5, C6orf120, CAAP1, CALHM5, CALML4, CAMK2N1, CAPN11, CAPN5, CASC3, CBY1, CCDC15, CCDC71, CD24, CD46, CD47, CDADC1, CDC14A, CDK13, CELSR1, CENPA, CEP135, CEP250, CEP55, CFAP20, CFDP1, CFH, CHD9, CHODL, CLCF1, CLDN14, CLEC2B, CLN5, CLPTM1L, CNKSR1, CNTRL, COL15A1, COL5A2, COMMD2, COMP, COMTD1, CPA4, CPNE1, CPNE7, CSF2RB, CSNK1G3, CST6, CTTNBP2, CXCL11, CYC1, DBNL, DDX55, DEK, DGKH, DHDDS, DHRS13, DHX34, DNAJC16, DNAJC28, DNAJC5, DNPH1, DOHH, DRG1, DTL, DTX2, DUSP5, E2F3, ECSIT, EFNB1, EFTUD2, EIF1AX, ELF2, ELOA, EMC2, EPHX1, EPOR, ERCC6L, ESF1, ESYT2, EVC, EVPL, EXOSC7, FAAH, FAH, FAM20C, FAP, FBF1, FBXO43, FBXO6, FBXW9, FGD6, FGF7, FLYWCH2, FMO3, FURIN, FYTTD1, GALNT6, GAPT, GCNA, GCNT1, GFM2, GINS1, GLIPR1, GMPR, GNB1L, GNE, GNLY, GOLGA1, GOLGA7B, GPR150, GRAMD1C, GSDMB, GSR, GTF3C4, GTPBP8, GYG2, H2BC7, HAMP, HCN3, HDAC11, HDAC6, HELQ, HERC4, HIPK3, HIRIP3, HLA-DRA, HPSE, HSD17B10, HSPA9, HSPE1, HUS1B, IFT38, IFT43, IL12RB2, IL1RN, ISLR2, ITGA10, ITGAM, KANK1, KAT5, KCTD12, KIAA0586, KLF6, KPTN, KRT6A, LAMA1, LAMC1, LASP1, LENG9, LGMN, LIG4, LILRA6, LIN7A, LIN7C, LMF1, LMNTD2, LOXL1, LRBA, LRFN4, LRP4, LRRC39, LTF, LUZP1, LYRM2, LYSMD3, LYZ, MADD, MAGEH1, MAL, MAP1B, MAP3K4, MASTL, MED11, METTL2B, METTL8, MFF, MGME1, MIMS2, MINDY1, MPEG1, MPP4, MPRIP, MPST, MROH6, MRPL13, MRPL2, MRPL22, MRPL23, MS4A14, MT3, MTHFD2L, MTMR10, MTMR2, MTRF1, MYO6, NDUFA6, NDUFA7, NDUFAF3, NDUFB10, NEK3, NEK7, NEMP1, NFIA, NFU1, NID1, NIPSNAP1, NKRF, NOL9, NOP10, NOXRED1, NPIPA1, NSDHL, NT5DC2, NTMT1, NUDT1, NUP37, OARD1, OAS3, OR2B6, P4HA3, PAIP2, PAN3, PARG, PARP12, PCYT1B, PDCD10, PDE8A, PDGFD, PDK3, PEX3, PEX39, PFDN5, PGAP2, PGBD1, PGM1, PHKA2, PIGV, PITRM1, PLEKHG4, PLEKHH2, PLP2, POLR3B, POLR3C, POT1, POU2F2, POU5F1B, PPA1, PPOX, PPP3R1, PRIMPOL, PRKRIP1, PRNP, PRRC2C, PSMB8, PSMD5, PSMD7, PTP4A2, PTP4A3, PTPDC1, PTPN22, PXDN, PYROXD2, RAB29, RAD1, RAMP2, RAMP3, RBM10, RBM7, RCAN3, RFC1, RFTN2, RFXAP, RHOC, RIN3, RNF138, RPGR, RPL15, RPL22, RPL28, RPL35, RPL36, RPRD1A, RRM2, RRP1B, RRS1, SAMD9L, SAPCD2, SARS1, SCG3, SCIMP, SCX, SELENBP1, SEMA4F, SERAC1, SERTAD1, SF3B6, SGSM3, SH2B1, SH2D4A, SH3GL2, SHC3, SIRT1, SLA2, SLAMF9, SLC10A7, SLC25A14, SLC35E3, SLC41A1, SLC44A2, SLC45A4, SLC6A17, SMC4, SMUG1, SNX19, SNX21, SNX33, SOX4, SPG21, SQOR, SRSF10, SRSF3, SSR1, SSR2, STRN3, STX8, STYXL1, SUPT5H, SURF4, SV2A, TACC1, TAF9B, TAS2R5, TBC1D10B, TBCB, TCEA1, TCERG1, TCF3, TEKT2, TEX14, TIMM13, TK2, TLE5, TLN1, TM2D3, TM9SF4, TMEM107, TMEM123, TMEM221, TMEM236, TMEM35B, TMEM64, TMEM81, TOMM7, TP53BP2, TP53RK, TPX2, TRIM8, TRMT1, TRMU, TSKU, TSPAN13, TSPAN31, TTC14, TTC39C, TTLL12, TUBGCP5, U2AF2, UBLCP1, UBXN1, UGDH, UHRF2, ULK2, UMAD1, USP1, USP27X, USP5, UTP14A, VEGFA, VPS13D, VPS39, VPS51, WASHC5, WDR20, WDR31, WDR62, WDR70, WFDC2, XPA, XPO5, YIPF1, ZBP1, ZBTB2, ZBTB21, ZCCHC3, ZDHHC20, ZFP14, ZFYVE27, ZIC1, ZMAT5, ZMYM1, ZNF138, ZNF207, ZNF257, ZNF324B, ZNF337, ZNF385C, ZNF416, ZNF420, ZNF432, ZNF577, ZNF687, ZNF77, ZNF771, ZNF773, ZNF792, ZNF844, ZSCAN18, ZSCAN31

Column: 12957_2026_4546_MOESM3_ESM.csv--Unnamed_18
Genes (440): ABCC11, ABCC5, ABHD13, ACACA, ACYP1, ADCK1, ADGRF5, AHCY, AK8, AKAP6, ALDH3A2, AMPD2, ANAPC16, ANGPTL4, ANKLE1, ANKRD42, ANLN, ANXA11, AP3B1, APLNR, APOBEC3H, APOBR, ARHGAP42, ARHGAP44, ARHGAP5, ARL6IP1, ARL8A, ARRDC5, ASF1A, ASTE1, ATG101, ATG16L2, ATP10D, ATP13A2, ATP6V0C, ATP6V1F, ATP6V1G1, ATR, AURKAIP1, B9D2, BAZ1A, BBLN, BECN1, BET1L, BIN3, BPHL, C1QBP, C2CD4B, C6orf120, CABYR, CASP3, CAV1, CBLL1, CCDC102B, CCDC85C, CCL3, CCM2, CCNB1IP1, CD244, CD27, CD276, CD3G, CD84, CDC25B, CDH13, CDH2, CDK5RAP1, CENPC, CENPO, CEP290, CEP85, CEP89, CEP97, CFAP418, CHAC2, CIBAR1, CKS2, CLASRP, CLCA2, CLK1, CNOT6, COA8, COL8A2, COMMD2, COPS4, COQ10B, COX7A2L, CPB2, CRABP1, CRELD2, CUL1, CXCL14, CXCR3, CYTH4, DALRD3, DCLK2, DCLRE1B, DCLRE1C, DCXR, DDB1, DDIAS, DDX54, DHX36, DMAC2, DNAAF11, DNAAF9, DNAL4, DOCK11, DOK4, DPM2, DUSP14, DYNC1LI1, EBAG9, EI24, EID2, EIF2S3, EIF3H, ELAC2, EMC8, ENGASE, ENOX2, ENPP4, EPB41, EPHX3, EPS15L1, ERCC2, ERCC8, ESYT2, EXOSC6, FAM216A, FAM53C, FASN, FBXO42, FBXO7, FDX1, FEN1, FERRY3, FGFRL1, FHAD1, FILIP1, FNBP4, FNIP1, FOXN3, FPGT, GALT, GATA6, GATAD1, GCAT, GDE1, GID4, GIGYF1, GJB6, GMEB1, GNA12, GNAI1, GORASP2, GPM6B, GRB2, GSPT2, GSTP1, GTF2A1, GTPBP6, H2BC5, H3C6, HAMP, HAUS4, HERC5, HEYL, HNRNPU, HOXD8, HTRA1, IFI27, IL11, IL22RA1, INTS3, IRF1, IRF4, ITK, ITM2B, ITPRIPL2, KATNAL1, KCTD13, KDELR1, KIF13A, KIF14, KIF20B, KIF27, KIT, KLHL17, KLHL36, KLK1, KLRB1, KMT2B, KPNA5, KPNA6, LACTB, LAPTM5, LARGE1, LARGE2, LARP1B, LIG4, LILRB3, LIME1, LIN7C, LIPE, LMAN2L, LRP1, LRRC4, LRRC42, MACO1, MACROD2, MAP2K5, MAPDA, MAPK4, MAPK6, MBOAT7, MBTPS1, MCOLN1, MED20, MEDAG, MEGF10, METTL2A, MLLT1, MMP24OS, MN1, MNT, MORC2, MPZL3, MRAP2, MRPS30, MS4A4A, MST1, MTR, MYLK, MZT2B, NCAPH2, NDFIP2, NDUFB2, NDUFS7, NECAP1, NIPBL, NLRC5, NPTX2, NQO1, NRM, NSMF, NUDC, NUDT22, ODR4, OLFML1, OR51E1, OSCAR, OST4, PABPC5, PAG1, PAK1, PANK2, PANX2, PAPLN, PARG, PARP1, PCDHB6, PCM1, PCNX2, PCNX4, PCYOX1, PDSS1, PDZD7, PELI2, PFN2, PGAP4, PHLDA3, PI4KA, PIGB, PIGM, PIK3R3, PIM2, PLCD3, PLEKHA8, PLGRKT, PLPBP, PMM1, PNMA6A, PNN, POFUT3, POLE3, PPP1CB, PRDX5, PRKDC, PRPF3, PRRC2A, PRRX2, PSD, PSENEN, PSMD12, PTAFR, PTPMT1, PTPN22, PTPN3, PTPRZ1, RAB26, RAB32, RAB5C, RAD23B, RAD51D, RAET1G, RAG1, RAPH1, RASGRP2, RASGRP4, RBM48, RECK, REEP1, REM1, RERE, RETREG2, RGS14, RGS20, RING1, RNF34, RNGTT, RPAP2, RPL15, RPL23A, RPL26L1, RPS16, RUNX1, SAMD9, SATB2, SBNO2, SCAMP3, SCYL3, SDF2L1, SECISBP2, SFI1, SIRAL1, SKP2, SLC10A3, SLC25A22, SLC2A4, SLC2A9, SLC30A2, SLC35G2, SLC39A13, SLC9A5, SMARCA2, SMC3, SNAP23, SNAPC2, SOX2, SPAG5, SPATS2L, SPPL2B, SPSB2, SQLE, SRRM2, SRRT, SSC4D, ST3GAL1, STAU2, STIP1, STK17A, SUZ12, SYTL4, TAF1D, TAF5, TANK, TAX1BP3, TBC1D32, TESMIN, TFAM, TFCP2, THOC2, TLNRD1, TMEM150A, TMEM198, TMEM62, TMPPE, TMX3, TOR1B, TPM4, TRAF7, TRAPPC9, TRIM34, TRIM37, TRMT10A, TRPM1, TRPV2, TSPYL1, TTC14, TTC32, TUBA1B, UBAC2, UBAP2L, UBE2B, UBE4B, URB2, USP19, USP25, VEZT, VPS9D1, WDFY1, WRNIP1, WWP1, XYLB, YTHDF1, YY1AP1, ZBED5, ZBTB12, ZC3H3, ZC3HAV1L, ZFAND5, ZFYVE21, ZIC4, ZMAT3, ZNF107, ZNF146, ZNF181, ZNF197, ZNF211, ZNF24, ZNF383, ZNF404, ZNF429, ZNF431, ZNF496, ZNF532, ZNF549, ZNF583, ZNF616, ZNF625, ZNF644, ZNF653, ZNF662, ZNF671, ZNF69, ZNF717, ZNF738, ZNF888, ZSCAN5A

Column: 12957_2026_4546_MOESM3_ESM.csv--Unnamed_19
Genes (411): ACER2, ACER3, ACLY, ACO2, ADAM28, AHRR, ALAS1, ALOX5, AMOTL1, ANKRD13A, ANO4, ANOS1, AP3S2, ARFIP1, ARHGAP17, ARHGAP9, ARL8B, ARPC2, ART3, ARVCF, ASF1A, ASS1, ATF6, ATL2, ATP1A1, ATR, AZGP1, B4GALT3, BAX, BICRA, BRMS1L, C12orf75, C2CD4D, C6orf163, CABLES2, CARD6, CARF, CASC3, CCL13, CCL4L2, CCN3, CCN4, CCN5, CCT3, CD244, CD2BP2, CD8B, CDH19, CDHR1, CDKN2AIP, CEP55, CEP95, CFAP45, CHCHD10, CHORDC1, CHST12, CISD1, CLBA1, CLDND1, CLEC4E, CLK1, COA6, COG4, COPS6, COX19, CPT1A, CPXM2, CRAT, CRB3, CREB5, CREBRF, CREBZF, CRTAP, CSGALNACT1, CSRP1, CSTPP1, CTSF, CUL1, DCAF15, DCK, DDX50, DERL3, DHRS7B, DMKN, DNAH1, DNAJB12, DNMT1, DPYD, DUS4L, DUSP3, ECPAS, ECRG4, EEF1A1, EFCAB11, EIF2AK3, EIF2B1, EPYC, EVC2, EXOSC8, F2RL3, F8, FAF1, FAM133B, FAM161A, FAM219A, FAM219B, FANCA, FBLN1, FBN1, FCGR1A, FEM1A, FIBP, FMN1, FOCAD, FOLR2, FOXD4, FOXN2, FOXP3, FRY, GALNT5, GDAP2, GHRL, GIGYF1, GIN1, GLRX3, GMEB2, GNAQ, GNG5, GPAA1, GPC1, GPR19, GPR65, GPX3, GRAMD2A, GRSF1, GTF2A1, GTF2E2, GYS1, H2AC17, HAGHL, HAS3, HAUS5, HECW2, HELZ2, HFE, HGH1, HLA-C, HLA-DMB, HLA-DRB5, HMGN2, HNRNPD, HYCC1, ID1, IDUA, IFI27L1, IFI27L2, IFI35, IFT46, IFT88, IKZF3, IL12RB2, IL17RD, IL21R, INPP1, INTS7, IPO4, ISLR, ITFG1, JCHAIN, KAZN, KIAA1958, KIF18B, KLF13, KNL1, L3MBTL2, LACTB, LAT2, LEO1, LONRF3, LPAR1, LRP2, LRPPRC, LRRC23, LSM3, LYPD8, LZTS2, MAP2K3, MAVS, MB21D2, MBTPS2, MCM4, MDC1, MED23, MGAT4A, MIER3, MIGA1, MIS18BP1, MLLT6, MMADHC, MORN1, MRPS18C, MSH2, MT-ND6, MTR, MYCT1, MYG1, MYH3, N4BP2, N4BP2L2, NAA50, NACA2, NAPA, NBEAL2, NCAPD2, NCF4, NDEL1, NEGR1, NFASC, NIPAL3, NOB1, NOC4L, NOM1, NOP14, NOP53, NOTCH4, NPY1R, NTMT1, NUDT15, OASL, OSGIN2, OTUD6B, PABIR1, PAFAH2, PARP4, PCBD2, PCDH17, PCDHB8, PCDHGA1, PCNT, PCNX3, PCYT2, PDP2, PET100, PEX10, PEX39, PEX7, PGRMC1, PID1, PIK3R2, PIP5K1B, PKN1, PLAAT5, PLCG2, PLEC, PML, PMPCB, POLQ, PPDPF, PPIA, PPIL1, PPP1R13B, PPP1R1B, PPP1R3D, PPP1R9A, PPP3R1, PROSER1, PRP4K, PRPF19, PRUNE1, PSMD12, PTDSS2, PTPN14, PUM2, RACK1, RAD54L2, RAD9B, RALGAPA2, RANBP2, RAPGEF6, RASGRP4, RASSF5, RAVER2, RB1CC1, RBBP8, RBMS2, RBPMS2, RBX1, RCBTB2, RCN2, RFX1, RHEB, RIC8A, RNASE2, RNF115, RNF121, RNF138, RNF14, RNF157, RNF20, RNF214, RNFT1, ROGDI, RPA2, RPP40, RPS28, RTKN2, RUMY4, RUNX1T1, RWDD1, S100A14, S100A4, SAMTOR, SCAF11, SCN4A, SH3BGRL2, SHLD3, SIGLEC15, SIRPG, SIRT3, SLC25A24, SLC25A32, SLC25A39, SLC25A44, SLC26A6, SLC29A1, SLC30A9, SLC37A1, SLC52A2, SLC7A8, SLITRK6, SLK, SMIM10L1, SMURF2, SNX19, SNX4, SPATA18, SPEN, ST3GAL3, STEAP3, STK39, STYX, SUB1, SUDS3, SYT14, TANGO2, TBCEL, TCEANC2, TDG, TDRD3, TFAM, TGFBI, THAP5, THAP8, THOP1, THRB, TIPE3, TKT, TMED4, TMEM134, TMEM164, TMEM203, TMEM214, TMLHE, TMPRSS2, TNFRSF21, TNPO1, TNS2, TOP2A, TPMT, TRADD, TRIM26, TRIM45, TRIM9, TSPAN9, TSR1, TTC17, TUBB2A, TUBB4B, TWSG1, TYK2, UBE2Z, UBIAD1, UBR1, UMPS, USF2, USP47, VAV3, VPS26C, VXN, YAP1, YTHDC1, ZBED5, ZBED6, ZCCHC7, ZDHHC11, ZMPSTE24, ZNF197, ZNF221, ZNF274, ZNF350, ZNF430, ZNF611, ZNF71, ZNF726, ZNF764, ZNF784, ZNF83, ZNF85, ZNF878, ZNRF1, ZSCAN12

Column: 12957_2026_4546_MOESM3_ESM.csv--Unnamed_20
Genes (383): ABCA1, ABHD2, ACAN, ACOX3, ACTA2, ACTG1, ADAMTSL4, ADTRP, AFF1, AHI1, AIDA, AJUBA, ANKRD54, ANKRD9, AP1B1, APOL1, ARF5, ARFIP1, ARHGAP26, ARHGAP29, ARHGAP6, ARPC2, ASAP1, ASL, ATL3, ATP11A, ATP5F1E, AUH, AUTS2, B3GALT2, B4GALNT3, BBLN, BGN, BMAL1, BRD3, BRMS1, BROX, BRSK1, BRWD1, BSG, BUD13, C12orf57, C1orf174, C5orf34, CA8, CALD1, CASD1, CAVIN3, CCDC18, CCDC88C, CCNT1, CD163, CD207, CD300LB, CD33, CD4, CD5, CD7, CDC14B, CDCA3, CDK13, CDR2L, CERS2, CGAS, CHAC1, CHAF1A, CHD1, CKLF, CLCN3, CLDN11, CLEC10A, CLSTN1, CNKSR2, COL5A2, COL5A3, COL8A1, COMT, COQ4, CR1, CRY1, CWF19L1, CXorf65, DCAF13, DCST2, DDX42, DERL2, DFFA, DIABLO, DMWD, DNAJB9, DNAJC3, DNAJC5B, DPP3, DYNC2H1, EDRF1, EEFSEC, EFCAB5, EGLN2, EHD3, EI24, EID1, EIF2B4, EIF2S1, ELOA, ENTHD1, ERBIN, ERVK3-1, ESD, ETV1, EXD3, FAM114A2, FANCB, FANK1, FAT4, FBXO6, FDPS, FERRY3, FGF7, FOLH1, FOXRED2, FUS, GALNT1, GARNL3, GATC, GCLC, GEMIN7, GFRA1, GFUS, GINS4, GLB1, GLI3, GLRX5, GPATCH4, GPR82, GPX4, GRK3, GSTM4, GSTM5, H2BC18, H3C12, HADHB, HDAC1, HDDC2, HGH1, HINT2, HLA-E, HLCS, HMBOX1, HOOK3, HOXA3, HRK, HSPB6, IFIT3, IFT88, IGLL5, IL12A, IL2RG, IL4I1, ILKAP, ING1, INPP5F, INPP5K, INSR, INVS, ITGA8, JOSD2, JUND, KATNAL2, KCNQ1, KIAA0586, KIF11, KLHL23, KLRB1, KLRC2, KREMEN2, KRTDAP, LARS2, LCE2A, LIAT1, LLPH, LOC102723407, LOXL3, LPCAT1, LRRC37A3, LRRC40, LSM12, LTB, LTF, LXN, LYSMD3, LYVE1, MAGEC1, MAN1A2, MAP1LC3A, MARCHF3, MAT2A, MED4, METTL15, MIDN, MINDY3, MIS18BP1, MMAA, MON1B, MRGBP, MROH6, MRPL13, MRPL45, MRPL54, MRPS5, MSANTD2, MTMR11, MTX3, MXD3, MXRA8, MYD88, MYO16, N4BP3, NDUFC2, NFE2L3, NFXL1, NPAT, NR6A1, OAT, OAZ2, OCRL, OLIG1, OMG, OR7A5, OR7C1, OSGIN1, OTUD1, PABIR2, PALLD, PAXBP1, PCDH12, PDAP1, PDCD2L, PDE10A, PDE6D, PDP1, PDS5A, PERP, PEX2, PHAF1, PHB2, PHF1, PHF19, PIEZO1, PIGQ, PLEK, PLXNB2, PMPCB, PMVK, PNP, POLR1C, POLR1G, POLR1H, POLR2H, PPM1D, PRADC1, PRKAR2A, PRPF40B, PRSS27, PRSS8, PSD3, PSMG3, PTPRJ, PTPRU, PYGO2, RAB3IL1, RAB4A, RAC1, RAPGEF3, RARS1, RBM5, RCC2, REV3L, RHBDD3, RHBDL1, RNASE2, RNF169, RNF32, RNFT1, RPP25, RPS2, RRM2, RSRC2, RTCA, RWDD1, RYR1, SCML4, SCRIB, SCYL1, SDC2, SESN3, SHKBP1, SHLD2, SHPK, SIX4, SLC25A36, SLC25A51, SLC30A6, SLC30A7, SLC35E4, SLC39A14, SLK, SLTM, SMC2, SMG9, SMN1, SMPD1, SNU13, SNX4, SPI1, SPOPL, SPPL2A, SRR, ST6GALNAC4, STRN3, STT3B, SULT2B1, SUPT6H, SYT6, TAF15, TASL, TBCB, TIMM23, TJAP1, TLR10, TMED9, TMEM106B, TMEM109, TMEM209, TMEM216, TMEM218, TMEM59, TMEM64, TMEM68, TNFRSF12A, TNFRSF19, TNRC6A, TOM1, TOMM70, TP53BP2, TPCN2, TRA2A, TRAPPC14, TRIM28, TRIM3, TRIM68, TRPM1, TUB, TYW1, UBALD1, UBAP1L, UBE2D3, UBR5, ULK2, UQCRC2, UROD, USE1, USP46, USP47, UVRAG, VEGFC, VPS13C, XTBD1, ZBED8, ZCCHC3, ZDHHC21, ZEB1, ZFPM1, ZNF175, ZNF230, ZNF24, ZNF275, ZNF430, ZNF525, ZNF610, ZNF689, ZNF710, ZSCAN12, ZWINT
